Paper: PMC10252477
Source: Rummagene, which extracts columns of genes from supplementary tables. Genes are given as human symbols even where the study used another organism, and not in the table's order.

Column: ijms-24-09153.nxml--Subfamily
Caption: and structure [1]: thyroid-hormone-receptor-like, retinoid-x-receptor-like, estrogen-receptor-like, nerve-growth-factor-IB-like, steroidogenic-factor-like, and germ-cell-nuclear-factor-like, which are presented in **Table 1**  A summary of different NRs categorized according to their structure and sequence homology1. Thyroid Hormone Receptor-likeNR1A21.2NR1B2NR1B31.3NR1C2NR1C31.4NR1D21.5NR1F2NR1F31.6NR1H3NR1H41.7NR1I2NR1I32. Retinoid X Receptor-likeNR2A22.2NR2B2NR2B32.3NR2C22.4NR2E32.53. Estrogen Receptor-likeNR3A23.2NR3B2NR3B33.3NR3C2NR3C3NR3C44. Nerve Growth Factor IB-likeNR4A2NR4A35. Steroidogenic Factor-likeNR5A26. Germ Cell Nuclear Factor-like
Genes (26): AR, ESR2, ESRRB, ESRRG, HNF4G, NR1D2, NR1H3, NR1H4, NR1I2, NR1I3, NR2C2, NR2E3, NR3C2, NR4A2, NR4A3, NR5A2, PGR, PPARD, PPARG, RARB, RARG, RORB, RORC, RXRB, RXRG, THRB

Column: ijms-24-09153.pdf-0-NRNC
Genes (8): PPARA, PPARD, PPARG, RARA, RARB, RARG, THRA, THRB
